Source: Rummagene, which extracts columns of genes from supplementary tables. Genes are given as human symbols even where the study used another organism, and not in the table's order.

Genes (29): C2 C5 CXCL10 CXCL5 CYSLTR1 GNAS IFI44 IFIT1 IFIT2 IFIT3 IL15 IL1RN IRF5 IRF7 JUN MAFK MAX MX1 MX2 OAS2 OASL PDGFA PLA2G4A PTK2 RIPK1 STAT1 STAT2 TGFB1 TOLLIP
Column: v1.xml-Table_1-Gene

Genes (28): ALOX12 BCL2L1 BORCS8-MEF2B C4A CCL5 CXCL5 CXCL6 GNAS GRB2 HRAS HSPB1 IRF1 IRF3 LTB4R2 MAFG MAFK MAX MEF2D NOD1 PDGFA PTGDR2 PTGS1 PTK2 RAC1 RHOA ROCK2 TGFB1 TGFBR1
Column: v1.xml-Table_2-Gene

Paper: PMC13597288
